Paper: PMC7431030
Source: Rummagene, which extracts columns of genes from supplementary tables. Genes are given as human symbols even where the study used another organism, and not in the table's order.

Column: NIHMS1587111-supplement-5.xlsx-Sheet1-Unnamed_2; NIHMS1587111-supplement-6.xlsx-COVID_PAMLresults_332hits_2020-Prey_gene
Caption: Our AP-MS analysis identified 33**2**
Genes (332): AAR2, AASS, AATF, ABCC1, ACAD9, ACADM, ACSL3, ADAM9, ADAMTS1, AGPS, AKAP8, AKAP8L, AKAP9, ALG11, ALG5, ALG8, ANO6, AP2A2, AP2M1, AP3B1, ARF6, ARL6IP6, ATE1, ATP13A3, ATP1B1, ATP5MG, ATP6AP1, ATP6V1A, BAG5, BCKDK, BCS1L, BRD2, BRD4, BZW2, C1orf50, CCDC86, CDK5RAP2, CENPF, CEP112, CEP135, CEP250, CEP350, CEP43, CEP68, CHMP2A, CHPF, CHPF2, CISD3, CIT, CLCC1, CLIP4, CNTRL, COL6A1, COLGALT1, COMT, COQ8B, CRTC3, CSDE1, CSNK2A2, CSNK2B, CUL2, CWC27, CYB5B, CYB5R3, DCAF7, DCAKD, DCTPP1, DDX10, DDX21, DNAJC11, DNAJC19, DNMT1, DPH5, DPY19L1, ECSIT, EDEM3, EIF4E2, EIF4H, ELOB, ELOC, EMC1, ERC1, ERGIC1, ERLEC1, ERMP1, ERO1B, ERP44, ETFA, EXOSC2, EXOSC3, EXOSC5, EXOSC8, F2RL1, FAM162A, FAM8A1, FAR2, FASTKD5, FBLN5, FBN1, FBN2, FBXL12, FKBP10, FKBP15, FKBP7, FOXRED2, FYCO1, G3BP1, G3BP2, GCC1, GCC2, GDF15, GFER, GGCX, GGH, GHITM, GIGYF2, GLA, GNB1, GNG5, GOLGA2, GOLGA3, GOLGA7, GOLGB1, GORASP1, GPAA1, GPX1, GRIPAP1, GRPEL1, GTF2F2, HDAC2, HEATR3, HECTD1, HMOX1, HOOK1, HS2ST1, HS6ST2, HSBP1, HYOU1, IDE, IL17RA, IMPDH2, INHBE, INTS4, ITGB1, JAKMIP1, LARP1, LARP4B, LARP7, LMAN2, LOX, MAP7D1, MARK1, MARK2, MARK3, MAT2B, MDN1, MEPCE, MFGE8, MIB1, MIPOL1, MOGS, MOV10, MPHOSPH10, MRPS2, MRPS25, MRPS27, MRPS5, MTARC1, MTCH1, MYCBP2, NARS2, NAT14, NDFIP2, NDUFAF1, NDUFAF2, NDUFB9, NEK9, NEU1, NGDN, NGLY1, NHERF1, NIN, NINL, NLRX1, NOL10, NPC2, NPTX1, NSD2, NUP210, NUP214, NUP54, NUP58, NUP62, NUP88, NUP98, NUTF2, OS9, PABPC1, PABPC4, PCNT, PCSK6, PDE4DIP, PDZD11, PIGO, PIGS, PITRM1, PKP2, PLAT, PLD3, PLEKHA5, PLEKHF2, PLOD2, PMPCA, PMPCB, POFUT1, POGLUT2, POGLUT3, POLA1, POLA2, POR, PPIL3, PPT1, PRIM1, PRIM2, PRKACA, PRKAR2A, PRKAR2B, PRRC2B, PSMD8, PTBP2, PTGES2, PUSL1, PVR, QSOX2, RAB10, RAB14, RAB18, RAB1A, RAB2A, RAB5C, RAB7A, RAB8A, RAE1, RALA, RAP1GDS1, RBM28, RBM41, RBX1, RDX, REEP5, REEP6, RETREG3, RHOA, RIPK1, RNF41, RPL36, RRP9, RTN4, SAAL1, SBNO1, SCAP, SCARB1, SCCPDH, SDF2, SELENOS, SEPSECS, SIGMAR1, SIL1, SIRT5, SLC25A21, SLC27A2, SLC30A6, SLC30A7, SLC30A9, SLC44A2, SLU7, SMOC1, SNIP1, SPART, SRP19, SRP54, SRP72, STC2, STOM, STOML2, SUN2, TAPT1, TARS2, TBCA, TBK1, TBKBP1, TCF12, THTPA, TIMM10, TIMM10B, TIMM29, TIMM8B, TIMM9, TLE1, TLE3, TLE5, TM2D3, TMED5, TMEM39B, TMEM97, TOMM70, TOR1A, TOR1AIP1, TRIM59, TRMT1, TSLIG3A, TUBGCP2, TUBGCP3, TYSND1, UBAP2, UBAP2L, UBXN8, UGGT2, UPF1, USP13, USP54, VPS11, VPS39, WASHC4, WFS1, YIF1A, ZC3H18, ZC3H7A, ZDHHC5, ZNF318, ZNF503, ZYG11B

Column: NIHMS1587111-supplement-11.xls-Supp_Table_8_Raw_ChEMBL_Predic-prey_gene_name
Caption: and found 10,883 molecules (95 approved, 369 in clinical trials) from the ChEMBL25 database77 (**Supplementary Table 8**)
Genes (64): ABCC1, ABHD12, ADAM9, ADAMTS1, ATP6AP1, BRD2, BRD4, CIT, COMT, COQ8B, CSNK2A2, CSNK2B, DCTPP1, DNMT1, EIF4H, F2RL1, GFER, GGH, GIGYF2, GLA, GNB1, HDAC2, HMOX1, IDE, IGF2R, IMPDH2, ITGB1, LOX, MARK1, MARK2, MARK3, MTHFD2, NDUFA5, NDUFAF1, NDUFAF2, NDUFB9, NDUFS2, NDUFS3, NEK9, NEU1, NPEPPS, NSD2, PABPC1, PCSK6, PITRM1, PLAT, POLA1, PRKACA, PSEN2, PSMD8, PTGES2, QPCTL, RHOA, RIPK1, SCARB1, SIGMAR1, SIRT5, SLC1A3, SLC27A2, SLC6A15, TBK1, TK2, USP13, VCP

Column: NIHMS1587111-supplement-10.xls-Supp_Table_7_Raw_IUPHAR_Predic-prey_gene_name
Caption: our group. Chemoinformatically, we retrieved 2,472 molecules from the IUPHAR/BPS Guide to Pharmacology (2020–3-12)56 (**Supplementary Table 7**)
Genes (34): ABCC1, ABHD12, ADAM9, ADAMTS1, BRD2, BRD4, COMT, CSNK2A2, DNMT1, F2RL1, GGCX, HDAC2, HMOX1, IDE, IL17RA, IMPDH2, ITGB1, LOX, MARK1, MARK3, NPEPPS, PCSK6, PLAT, PRKACA, PTGES2, RIPK1, RTN4, SIGMAR1, SIRT5, SLC1A3, SLC6A15, TBK1, TLE5, TMEM97

Column: NIHMS1587111-supplement-9.xlsx-Compounds-Human_Gene
Caption: mRNA translation targets, and 15 additional molecules prioritized by other methods (see Methods and **Supplementary Table 6**)
Genes (18): ABCC1, CANX, CISD1, CSNK2A2, CTSD, DNMT1, F2RL1, HDAC2, HMGCR, HSP90B1, IMPDH2, MARK2, PTGES2, RIPK1, RPL27, SIGMAR1, SLC6A15, VCP

Column: NIHMS1587111-supplement-7.xlsx-Sheet1-Human_Gene
Caption: drugs (INDs, “clinical”), or as preclinical candidates; by their selectivity; and by their availability (**Supplementary Tables 4**)
Genes (20): ABCC1, ATP6AP1, ATP6V1A, COMT, CSNK2A2, DCTPP1, DNMT1, F2RL1, GLA, HDAC2, IMPDH2, LOX, MARK3, PTGES2, RIPK1, SIGMAR1, SLC1A3, SLC6A15, TBK1, TMEM97
